Source: Rummagene, which extracts columns of genes from supplementary tables. Genes are given as human symbols even where the study used another organism, and not in the table's order.

Genes (80): A2M, ANXA5, AP1S2, APOC2, APOD, APOE, ASAH1, ATP1A1, BIRC7, CAPN3, CAV1, CD63, CD9, CDH19, CNN3, CRYAB, CSRP1, CST3, CTHRC1, CYP27A1, CYSTM1, DUSP6, ECM1, FXYD3, GDF15, GJB1, GPM6B, GPNMB, GPR143, GSN, GSTP1, HSPB1, IFI27, LGALS1, LGALS3, LGALS3BP, LMNA, LOXL3, LOXL4, MFGE8, MIA, MIF, MITF, MT2A, NNMT, NSG1, P4HA2, PIR, PLEKHB1, PLK2, PLP1, PMEL, PMP22, PRAME, PRSS23, PTTG1IP, QDPR, QPCT, RAB38, RCAN1, S100A13, S100B, SDCBP, SEMA3B, SERPINA3, SERPINE2, SGK1, SLC24A5, SLC45A2, SPARC, SPP1, SRPX, ST3GAL4, TIMP1, TM4SF1, TMEM98, TSPAN4, TYR, VAT1, VIM
Column: 12915_2025_2367_MOESM2_ESM.xlsx-Table_S5-Table_S5_Priori_and_candidate_markers_for_malignant_melanoma

Genes (29): ATP1A1, BIRC7, CAPN3, CDH19, FXYD3, GJB1, GPM6B, GPR143, IGSF8, LOXL4, MAGEA6, MIA, MITF, PIR, PLEKHB1, PLP1, PMEL, PRAME, QDPR, QPCT, RAB38, S100B, SEMA3B, SERPINA3, SERPINE2, SLC24A5, SLC45A2, ST3GAL4, TYR
Column: 12915_2025_2367_MOESM2_ESM.xlsx-Table_S5-Unnamed_4

Genes (82): A2M, ANXA5, AP1S2, APOC2, APOD, APOE, ASAH1, ATP1A1, BIRC7, CAPN3, CAV1, CD63, CD9, CDH19, CNN3, CRYAB, CSRP1, CST3, CTHRC1, CYP27A1, CYSTM1, DUSP6, ECM1, FXYD3, GDF15, GJB1, GPM6B, GPNMB, GPR143, GSN, GSTP1, HSPB1, IFI27, LGALS1, LGALS3, LGALS3BP, LMNA, LOXL3, LOXL4, MAGEA3, MFGE8, MIA, MIF, MITF, MT2A, NNMT, NSG1, P4HA2, PIR, PLEKHB1, PLK2, PLP1, PMEL, PMP22, PRAME, PRSS23, PTTG1IP, QDPR, QPCT, RAB38, RCAN1, S100A13, S100A6, S100B, SDCBP, SEMA3B, SERPINA3, SERPINE2, SGK1, SLC24A5, SLC45A2, SPARC, SPP1, SRPX, ST3GAL4, TIMP1, TM4SF1, TMEM98, TSPAN4, TYR, VAT1, VIM
Column: 12915_2025_2367_MOESM2_ESM.xlsx-Table_S6-Table_S6_The_correlation_information_for_malignant_melanoma_candidate_markers

Genes (28): ATP1A1, BIRC7, CAPN3, CDH19, FXYD3, GJB1, GPM6B, GPR143, LOXL4, MAGEA6, MIA, MITF, PIR, PLEKHB1, PLP1, PMEL, PRAME, QDPR, QPCT, RAB38, S100B, SEMA3B, SERPINA3, SERPINE2, SLC24A5, SLC45A2, ST3GAL4, TYR
Column: 12915_2025_2367_MOESM2_ESM.xlsx-Table_S6-Unnamed_1

Genes (444): A4GALT, ABCG2, ABHD12B, ACKR2, ACTA2, ADAMTS18, AGL, AK4, AKAP12, ALCAM, ALPG, ALPP, ANXA1, AP1S2, APBB1IP, APOC1, APOE, AQP1, ARGFX, ARID5B, ARL4C, ARPC1B, ASRGL1, ATAD3B, ATG3, ATP1A4, BEX1, BEX3, BMP1, BNIP3, BRDT, CA12, CA2, CAPG, CASP8, CAST, CCBE1, CCKBR, CCND2, CD24, CD320, CD53, CD7, CD70, CD81, CD9, CD99, CDA, CDC42EP1, CDH1, CDH11, CDH2, CDKN2A, CDX1, CEBPA, CES1, CHCHD10, CHST2, CLDN4, CLDN7, CLSTN2, COBLL1, COL15A1, COL18A1, COL1A1, COL1A2, COL2A1, COL3A1, COL5A1, COL5A2, COL6A3, COL8A2, COLEC12, COMMD3, COPZ2, CR1L, CRABP1, CRB2, CREB3L1, CRIP1, CRIPTO, CRYBA4, CSF1R, CSF3R, CSRP1, CST3, CTNNB1, CTSB, CTSL, CTXN1, CXCL14, CXCR6, CYP19A1, DACH1, DAZL, DCN, DCPH1, DCTN3, DCX, DDR2, DDX43, DKK1, DLX3, DNAJC15, DNMT3L, DPPA2, DPPA3, DPPA5, DPYSL2, DPYSL5, DSC3, EFEMP2, EFNA1, EIF3K, ELF3, ENC1, EPAS1, EPB41L3, EPCAM, ERP27, ESRRB, EVA1B, F12, FABP3, FABP5, FAM114A1, FAM89A, FBXO15, FGF4, FHL1, FILIP1L, FKBP10, FKBP7, FN1, FOLR1, FOXH1, FRAT2, FRZB, FST, FXYD5, FYB1, FZD2, FZD7, GABRE, GABRP, GAL, GARIN5A, GATA2, GATA3, GBX2, GDF3, GFPT1, GJA5, GLA, GLI3, GNG11, GOLGA4, GPR160, GPX2, GSTM3, GTSF1, H1-1, HAND1, HCLS1, HES5, HMGB3, HORMAD1, HOXB5, HOXB6, HOXB8, HOXC8, HPGD, HRK, HS6ST2, HSBP1L1, HSD3B1, HSPA9, HTRA1, IDO1, IFI27L2, IFITM1, IGDCC3, IGFBP2, IGFBP5, IGFL2, IGSF1, IL1R1, IL32, IL6R, IL6ST, IQGAP2, IRX4, ISM2, ISOC2, ITGB4, ITM2A, JAKMIP2, KANK4, KDELR3, KHDC1L, KHDC3L, KIF1A, KLF17, KLF2, KLF4, KLF5, KLHDC8B, KLRG2, KRT17, KRT18, KRT19, KRT7, KRT8, KRTCAP3, L1TD1, LCP1, LEF1, LEFTY1, LIM2, LIMD2, LIN28B, LIX1, LMCD1, LOX, LOXL1, LRP2, LUM, LUZP4, LY6E, MACROH2A1, MAGED1, MAN1A1, MAP1B, MAP2, MAP6, MAPK10, MARCKS, MARCKSL1, MDK, MEX3A, MGP, MIF, MLLT11, MME, MPP1, MRPS23, MSX1, MSX2, MT1E, MT1F, MT1G, MT1H, MT1M, MT1X, MT2A, MTHFD2, MUC15, MUSTN1, MXRA8, MYBL2, MYL4, MYOF, MYRF, NANOG, NDUFAB1, NDUFV1, NEFH, NEFM, NIT2, NLRP2, NLRP7, NMRK2, NNMT, NODAL, NPNT, NR2F1, NR2F2, NRBF2, NREP, NRK, NTRK2, NUDT4, NUPR1, OAT, OCIAD2, OLAH, OLR1, ORAI1, P2RY6, PALLD, PARVB, PCBP4, PCDH10, PCLAF, PDCL2, PERP, PFN2, PGK1, PHC2, PHLDA2, PITX1, PLAGL1, PLBD1, PLD3, PLEKHO1, PMAIP1, PODXL, POSTN, POU3F2, POU5F1, PPP1R14A, PRAP1, PRDM6, PRDX1, PRR13, PRTG, PTH1R, PTN, PTPRZ1, PYGB, PYGL, RAB31, RARRES2, RASGRP2, REST, RFX4, RGCC, RGS10, RGS4, RHOBTB3, RHOU, RNF125, RRAD, S100A10, S100A11, S100A6, SAMHD1, SEMA5A, SEPHS2, SERPINB6, SERPINB9, SFRP2, SH3RF2, SLC16A10, SLC25A4, SLC25A5, SLC3A2, SLC40A1, SLC7A2, SLC7A7, SLCO2A1, SLIT2, SLK, SLN, SMAGP, SMARCA1, SMARCA2, SMOC1, SNAI2, SNX8, SOD3, SOX1, SOX11, SOX15, SOX2, SOX6, SP6, SPARC, SPATS2L, SPIC, SPINT2, SRGAP3, ST6GAL1, SUN3, SUSD2, SYCP3, SYT10, TAGLN, TAGLN3, TBC1D23, TBX3, TCF4, TCIM, TFAP2A, TFAP2C, TFCP2L1, TFF1, TGM2, THBD, THY1, TIMP1, TINAGL1, TMEM45A, TMEM52B, TMEM88, TMSB15A, TMSB4X, TNFSF9, TNNT1, TNNT2, TPD52, TRIM60, TRIML1, TRIML2, TTC3, TUBA1A, TUBA1C, TUBB4A, UACA, UBE2E3, UBE2L6, UBE2T, UCHL1, UGCG, UPP1, UQCRH, USP28, USP44, UTF1, VGLL1, VIM, VRTN, VSIG10, VTCN1, VTN, WARS1, WDHD1, WFDC2, WLS, WNT11, WNT6, ZBTB16, ZEB1, ZEB2, ZFP42, ZIC1, ZIC2, ZNF208, ZNF486, ZNF600, ZNF675, ZNF676, ZNF729, ZNF750
Column: 12915_2025_2367_MOESM2_ESM.xlsx-Table_S9-Table_S9_Priori_and_candidate_markers_of_the_primed_reprogramming_process

Paper: PMC12345081
